Paper: PMC13159111
Source: Rummagene, which extracts columns of genes from supplementary tables. Genes are given as human symbols even where the study used another organism, and not in the table's order.

Column: ADVS-13-e17353-s003.xlsx-TableS4-Table_S4_Differentially_expressed_genes_of_T_NK_clusters_in_responsive_lesions_compared_to_pre-treatment_lesions
Genes (1972): A1BG ABCE1 ABHD14B ABI3 ABTB1 ACAA2 ACAT2 ACOT7 ACOT8 ACP5 ACSL5 ACTB ACTG1 ACTN1 ACTN4 ACTR3 ADAM19 ADAM8 ADAMTS19 ADARB2 ADD3 ADGRG1 ADGRG5 ADGRL4 ADORA2A ADRB2 ADRM1 AFF3 AGTPBP1 AHI1 AHNAK AHR AHRR AIMP1 AKAP10 AKIRIN2 AKR1C3 AKT3 ALDOA ALG13 ALG5 ALKBH7 ALOX5AP ANAPC15 ANAPC16 ANAPC5 ANK3 ANKLE2 ANKRD12 ANKRD28 ANKRD36C ANKRD44 ANKRD9 ANLN ANTKMT ANTXR2 ANXA1 ANXA11 ANXA2 ANXA2R ANXA4 AOAH APBB1 APBB1IP APBB2 APEH API5 APOO APP AQP5 ARB2A AREG ARFGEF1 ARGLU1 ARHGAP15 ARHGAP24 ARHGAP25 ARHGAP26 ARHGAP30 ARHGAP45 ARHGAP5 ARHGAP9 ARHGDIB ARHGEF18 ARID5A ARID5B ARIH1 ARL15 ARL4A ARL4C ARL6IP5 ARL6IP6 ARLN ARPC2 ARPC3 ARPC4 ARPC5 ARPC5L ARRDC3 ASPM ASPSCR1 ATAD2 ATE1 ATF3 ATF7IP2 ATL3 ATM ATOSA ATP1B3 ATP2B1 ATP5F1B ATP5ME ATP5MG ATP5MJ ATP5PB ATP6AP1 ATP6V0E1 ATP6V1E1 ATP6V1G1 ATP8A1 ATP8B2 ATP9A ATR ATXN7L3B AUTS2 B2M B3GNT2 B4GALT1 BABAM2 BACH1 BACH2 BAG1 BAIAP3 BAK1 BANF1 BARX2 BASP1 BATF BATF3 BAX BAZ1A BBLN BBX BCAP31 BCAS2 BCAS3 BCL2A1 BEX2 BEX3 BEX4 BEX5 BHLHE40 BICD2 BICDL1 BIN1 BIN2 BIN3 BIRC2 BIRC5 BIRC6 BLM BLOC1S4 BMAL1 BOLA3 BPTF BRD10 BRD2 BRD3 BRD7 BTD BTF3 BTF3L4 BTG1 BTN3A1 BTN3A2 BTNL8 BUB3 C12orf42 C12orf57 C12orf75 C16orf54 C1D C1orf122 C20orf204 C6orf62 C8orf33 CACNB2 CACYBP CALD1 CALM1 CALM2 CAMK1 CAMK2D CAMK2G CAMK2N1 CAMK4 CAMTA1 CANX CAP1 CAPG CAPN1 CAPN2 CAPNS1 CAPZB CARD19 CARS1 CASD1 CAST CAV1 CBX3 CBX4 CCDC144A CCDC167 CCDC28A CCDC50 CCDC57 CCDC59 CCDC86 CCDC88A CCDC88C CCDC91 CCL3 CCL4 CCL4L2 CCL5 CCNB1 CCND2 CCND3 CCNDBP1 CCNG1 CCNH CCNI CCNL1 CCNT1 CCR10 CCR4 CCR7 CCT5 CD109 CD2 CD244 CD247 CD27 CD28 CD300A CD3G CD40LG CD44 CD48 CD52 CD55 CD59 CD6 CD69 CD70 CD74 CD79B CD81 CD82 CD84 CD9 CD96 CD99 CDC25B CDC42 CDC42SE1 CDC42SE2 CDH4 CDHR3 CDK1 CDK14 CDK17 CDK2 CDK2AP2 CDK5RAP3 CDKN1A CDKN2AIP CDKN2D CDKN3 CDON CDR2 CEACAM21 CEBPZ CELF2 CENPE CENPF CENPH CENPM CENPN CENPP CENPW CEP290 CEP350 CEP55 CFAP68 CFL1 CGAS CHCHD2 CHCHD5 CHD6 CHD7 CHEK1 CHGB CHIC2 CHMP7 CHN1 CHN2 CHST2 CHSY3 CHURC1 CIAO2B CIMAP1B CIRBP CISD3 CISH CITED2 CKS1B CLDN14 CLDND1 CLEC2B CLEC2D CLIC1 CLIC3 CLNK CLPP CLU CMC1 CMIP CNN2 CNOT4 CNOT6L CNOT7 CNPY3 COA1 COBL COCH COL18A1 COL1A1 COL1A2 COL4A1 COL6A3 COL9A2 COMMD5 COMMD6 COMMD7 COPE COPS9 CORO1A CORO1B COTL1 COX11 COX14 COX16 COX6A1 COX6B1 COX6C COX7A2L COX7C COX8A CPA5 CPM CPOX CRADD CREBRF CRELD2 CREM CRIP1 CRIP2 CRLF3 CRLS1 CRTAM CRY1 CRYZ CSDE1 CSF2 CSGALNACT1 CSK CSNK2B CSRNP1 CSRP1 CT45A3 CTDSP1 CTLA4 CTNNA1 CTNNAL1 CTNNB1 CTSA CTSC CTSS CTSW CTSZ CUL3 CUL5 CUL9 CUTA CUTC CWC15 CWF19L2 CX3CR1 CXCL13 CXCL14 CXCR4 CYB561D2 CYB5A CYB5R3 CYBA CYREN CYRIB CYSLTR1 CYSTM1 CYTH4 CYTIP DAAM1 DAP3 DBI DBNDD2 DCD DCK DCTN3 DCTN4 DDB2 DDIT4 DDX17 DDX18 DDX21 DDX3X DDX5 DEAF1 DEK DENND1B DENND2D DENND6B DENR DGKA DHX36 DIAPH1 DIAPH2 DIAPH3 DIRAS3 DLEU7 DMAC1 DMD DMKN DNAAF9 DNAH14 DNAJA1 DNAJB1 DNAJB6 DNAJC15 DNAJC19 DOCK8 DOK2 DPM3 DPP3 DPYD DPYS DR1 DRAP1 DSP DSTN DTX3 DTYMK DUSP1 DUSP2 DUSP4 DUSP5 DYNC1LI1 DYNC2I2 DYRK2 EAPP EBP ECT2 EED EEF1A1 EEF1A2 EEF1B2 EEF1D EEF1E1 EEF1G EEF2 EEIG1 EEIG2 EEPD1 EFHD2 EHBP1L1 EHD4 EHMT1 EID1 EIF1 EIF1AX EIF2A EIF2S3 EIF3D EIF3E EIF3F EIF3H EIF3L EIF3M EIF4A2 EIF4B EIF4E3 EIF5 ELAPOR2 ELL2 ELP4 EMB EML4 EMP1 EMP3 ENO1 ENOX1 ENTPD1 ENTR1 EPB41 EPC1 EPHA4 EPHB6 EPRS1 EPSTI1 ERBIN ERCC6 ERP29 ESCO1 ETHE1 ETS1 ETS2 EVI2A EVI2B EVL EXOC3 EXOSC8 EXT1 EZH2 EZR F2R FAAH2 FAAP20 FAM107B FAM110B FAM117A FAM117B FAM13A FAM174B FAM174C FAM43A FAM53B FAM78A FAM89B FANCI FANK1 FAS FBLN5 FBXL20 FBXW7 FCGR3A FCMR FCRL6 FDPS FGD3 FGFBP2 FGFR1 FGFR2 FGL2 FGR FHIP2B FHOD1 FIRRM FKBP1A FKBP4 FKBP5 FLVCR2 FMC1 FMR1 FNTA FOS FOSB FOSL1 FOSL2 FOXN3 FOXP2 FRMD4B FSCN1 FTH1 FTL FURIN FUT7 FUT8 FXYD1 FXYD2 FXYD5 FXYD7 FYB1 FYN G2E3 GAB3 GADD45A GADD45B GALM GALNT11 GAPDH GARIN3 GAS2L1 GASK1B GBP1 GCC2 GDPD5 GEM GFOD1 GGA1 GIMAP1 GIMAP2 GIMAP4 GIMAP5 GIMAP6 GIMAP7 GK GLIPR2 GLUD1 GMDS GMFG GNAI2 GNAI3 GNB2 GNG2 GNG4 GNG5 GOLGA8A GOLPH3 GOPC GPATCH8 GPCPD1 GPHN GPR171 GPR174 GPR18 GPR183 GPR55 GPRIN3 GPX4 GRAMD1A GRAMD2B GRHPR GRK6 GRPEL1 GSDME GSN GSTK1 GSTP1 GTF2A2 GTF2I GTF2IRD2B GTF3A GTF3C1 GTPBP10 GTSE1 GTSF1 GYPC GZMA GZMB GZMH GZMM H1-10 H1-3 H1-5 H2AB1 H2AC11 H2AC14 H2AC25 H2AJ H2AZ1 H2AZ2 H3-3B HACD4 HADHA HAGHL HAUS3 HAVCR2 HBB HCFC1R1 HCST HDAC5 HDAC9 HDGF HDLBP HEBP2 HELLS HES1 HIBADH HIGD2A HINT2 HIPK1 HIRIP3 HIVEP3 HLA-A HLA-B HLA-C HLA-DMA HLA-DMB HLA-DPA1 HLA-DPB1 HLA-DQA1 HLA-DQB1 HLA-DRA HLA-DRB1 HLA-DRB5 HLA-E HLA-F HMGB1 HMGN1 HMGN2 HMGN3 HMSD HNRNPA1 HNRNPA2B1 HNRNPA3 HNRNPD HNRNPH1 HNRNPH2 HOOK2 HPCAL1 HPGD HRAS HS2ST1 HSD17B10 HSD17B11 HSP90AA1 HSP90B1 HSPA1A HSPA1B HSPA5 HSPA8 HSPD1 HSPH1 ICA1 ICAM1 ICAM2 ID2 ID3 IDH2 IDS IER3 IER5L IFI27 IFI27L1 IFI44 IFI44L IFI6 IFIT1 IFITM1 IFITM2 IFITM3 IGFBP4 IGFBP7 IGFL2 IGFLR1 IKZF1 IKZF3 IKZF4 IL10RA IL12RB1 IL12RB2 IL13 IL16 IL2RG IL32 IL6ST IL9R ILK IMMP2L IMPDH2 INPP4B INPP5D INSIG1 INTS6 IP6K2 IQGAP1 IRF2 IRF2BP2 IRF3 IRF7 IRS2 ISCU ISG15 ISG20 ITFG1 ITFG2 ITGAE ITGB1 ITGB2 ITGB7 ITK ITM2A ITM2B ITM2C ITPKB ITPR3 ITSN2 JADE1 JAK2 JAK3 JAML JARID2 JAZF1 JMY JUNB JUND KAT2B KAT6A KAT6B KATNAL1 KATNBL1 KAZN KCNAB2 KCND2 KCNMA1 KCNQ5 KCTD17 KDM5A KDM7A KIAA1191 KIF11 KIF13B KIF22 KIF23 KIF26B KIF3B KIFC1 KIR2DL1 KIR3DL2 KLF12 KLF13 KLF2 KLF6 KLHDC3 KLHDC4 KLHL42 KLRD1 KLRF1 KLRG1 KMT2A KNL1 KPNA1 KPNA2 KPNB1 KRAS KRCC1 KRT1 KRT10 KRT14 KRT16 KRT17 KRT2 KRT5 KRT6A KRT6B KRT7 KRTCAP2 KSR1 LACTB LAG3 LAGE3 LAIR2 LANCL2 LAPTM5 LARGE1 LARP7 LASP1 LAT LCK LCP1 LCP2 LDHA LDHB LDLR LDLRAD4 LDLRAP1 LEF1 LENG8 LETM2 LGALS1 LGALS3 LGALS7 LGALS7B LGALS9 LIMA1 LIMD2 LIME1 LIMS1 LITAF LMNA LONRF2 LPAR5 LRMDA LRRC8C LRRC8D LRRFIP1 LRRFIP2 LRRN3 LSM10 LSM6 LSM7 LSP1 LTB LUC7L LY6E LY9 LYAR LYPLA1 LYPLAL1 MAF1 MAFF MAGEF1 MAGEH1 MAGOH MAL MAML2 MAN1A1 MAN1A2 MAP1LC3A MAP3K8 MAP4 MAP4K1 MAP7D1 MAPK1IP1L MAPKAP1 MAPRE2 MARK1 MAT2B MBD5 MBNL2 MCL1 MCM3 MCM4 MCM7 MCRIP2 MCUB MED10 MED28 MED30 MEGF9 MELK METTL23 METTL5 MFHAS1 MFNG MGAT4B MGAT4C MGST3 MIDEAS MIDN MIF MKI67 MKNK2 MLF1 MMP9 MOSPD3 MPC1 MPG MPRIP MPST MRFAP1 MRPL10 MRPL20 MRPL3 MRPL33 MRPL41 MRPL54 MRPL57 MRPL9 MRPS21 MRPS28 MRPS30 MRPS31 MRPS33 MRPS35 MRPS6 MSI2 MSL1 MSR1 MSX1 MT-ATP6 MT-ATP8 MT-CO1 MT-CO2 MT-CO3 MT-CYB MT-ND1 MT-ND2 MT-ND3 MT-ND4 MT-ND4L MT-ND5 MT1F MT3 MTCH2 MTF2 MTPN MTSS1 MTURN MTX2 MUCL1 MVP MX1 MXD4 MYADM MYC MYCBP2 MYH9 MYL12A MYL12B MYL6 MYL9 MYO1C MYO1F MYO1G MYO5A MYOM2 MZT2A MZT2B N4BP2L2 NAA50 NACA NAP1L4 NBAS NBEAL2 NBR1 NCALD NCAM1 NCAPD2 NCAPG2 NCAPH2 NCBP2AS2 NCF1 NCKAP1L NCOA3 NCOA5 NDC80 NDUFA2 NDUFA3 NDUFA6 NDUFAF8 NDUFB1 NDUFB5 NDUFB6 NDUFB8 NDUFC1 NDUFS3 NDUFS6 NDUFV2 NEBL NECAP2 NEDD4L NEDD9 NELL2 NET1 NFATC1 NFATC2IP NFATC3 NFKB2 NHERF1 NICOL1 NINJ1 NIPBL NKG7 NLK NMB NME3 NNT NOL11 NOM1 NOP53 NPAT NPC2 NPM1 NR1D2 NR4A1 NR4A2 NR4A3 NRAS NRM NSA2 NSD1 NSD2 NSMCE1 NSMCE2 NSUN2 NTAN1 NUCB2 NUCKS1 NUDT1 NUDT22 NUDT4 NUDT8 NUFIP2 NUP210 NUSAP1 NXT1 OASL OCIAD1 OCIAD2 ODC1 OGA OGDH OGT OOEP OPCML ORAI1 ORAI3 OSBPL9 OSER1 OST4 OSTC OSTF1 OTULINL OVCA2 OXLD1 OXNAD1 P2RY10 P2RY8 P4HB PABPC1 PAF1 PAGE5 PAIP2 PAK2 PAK3 PALM2AKAP2 PAM PAM16 PARP1 PARP4 PARP8 PARVB PASK PATJ PAXX PCBP1 PCBP2 PCBP3 PCED1B PCF11 PCLAF PCNA PCNX1 PCYT1A PDCD1 PDCD2 PDCD4 PDCD5 PDE3B PDE4D PDGFA PDGFD PDIA3 PDLIM2 PDS5B PEA15 PEG10 PER1 PERP PEX2 PFDN5 PFKFB3 PFKP PFN1 PGK1 PGM2L1 PHACTR2 PHEX PHF14 PHF19 PHF3 PHLDA1 PHLDA2 PHPT1 PHTF2 PIAS1 PIBF1 PICALM PIGC PIK3CA PIK3CD PIK3CG PIK3IP1 PIK3R5 PIKFYVE PIM2 PIM3 PITPNC1 PJA2 PKM PKMYT1 PKN1 PKP4 PLAAT4 PLAT PLAUR PLCL2 PLEC PLEK PLEKHA7 PLEKHF1 PLEKHJ1 PLEKHO1 PLGRKT PLK2 PLOD3 PLP2 PMAIP1 PMF1 PMPCB PNISR PNPLA2 PNRC1 POLD4 POLR2E POLR2G POLR2I POLR2J POLR3GL POMZP3 PON2 POP7 POU3F1 PPA2 PPCS PPDPF PPIA PPIB PPM1H PPM1M PPP1CA PPP1CC PPP1R15A PPP1R16B PPP1R18 PPP2R2B PPP2R5C PPP3CA PPP6R2 PPWD1 PRADC1 PRAG1 PRC1 PRDM1 PRDM2 PRDX1 PRDX3 PRDX4 PRELID1 PREX1 PRF1 PRKACB PRKCA PRKCB PRKCD PRKCH PRPF3 PRPF40A PRPF6 PRPF8 PRPSAP2 PRR13 PRR5L PRSS21 PSIP1 PSMA6 PSMA7 PSMB10 PSMB3 PSMB4 PSMB6 PSMB7 PSMB9 PSMC3 PSMD14 PSMD4 PSMD8 PSME1 PSME2 PSMG1 PTBP3 PTGDR PTGER4 PTGES3 PTH2R PTHLH PTK2 PTK2B PTMA PTP4A2 PTPN11 PTPN13 PTPN14 PTPN18 PTPN4 PTPN6 PTPRC PTPRCAP PTPRJ PTPRM PTTG1 PTTG1IP PUM3 PYHIN1 PYURF R3HDM2 RAB11A RAB14 RAB27B RAB32 RAB37 RAB4A RAB6A RAB8B RABGAP1L RAC1 RAC2 RACGAP1 RAD21 RAD51B RADX RAI2 RALB RALGAPA1 RAMP1 RAN RANBP2 RAP1GAP2 RAPGEF1 RAPGEF6 RASA1 RASA2 RASA3 RASA4 RASAL3 RASGEF1B RASGRP1 RASGRP2 RB1 RB1CC1 RBBP6 RBFOX2 RBIS RBL2 RBM25 RBM3 RBM6 RCBTB2 RCN2 RCSD1 RDX RECQL REL REPIN1 RERE RESF1 REST RETREG1 RETREG3 REXO2 RFX2 RFX3 RGCC RGL4 RGS1 RGS13 RGS14 RGS16 RGS19 RGS2 RGS3 RGS9 RHEB RHOA RHOC RICTOR RIN3 RIPOR2 RIT1 RMND5A RNASEH2B RNASET2 RNF113A RNF125 RNF130 RNF144A RNF166 RNF19A RNF213 RNH1 RNMT ROMO1 RORA RPA2 RPAP2 RPL10 RPL10A RPL11 RPL13 RPL13A RPL14 RPL15 RPL17 RPL18 RPL18A RPL19 RPL21 RPL22 RPL22L1 RPL23 RPL23A RPL24 RPL26 RPL27 RPL27A RPL28 RPL29 RPL3 RPL30 RPL31 RPL32 RPL34 RPL35 RPL35A RPL36 RPL36A RPL37 RPL37A RPL38 RPL39 RPL4 RPL41 RPL5 RPL6 RPL7 RPL7A RPL8 RPL9 RPLP0 RPLP1 RPLP2 RPS10 RPS10-NUDT3 RPS11 RPS12 RPS13 RPS14 RPS15 RPS15A RPS16 RPS17 RPS18 RPS19 RPS2 RPS21 RPS23 RPS24 RPS25 RPS26 RPS27 RPS27A RPS27L RPS28 RPS29 RPS3 RPS3A RPS4X RPS4Y1 RPS4Y2 RPS5 RPS6 RPS6KA3 RPS7 RPS8 RPS9 RPSA RPTOR RRBP1 RRM1 RRM2 RRN3 RSL1D1 RSL24D1 RSRP1 RTCA RTN3 RTN4 RTRAF RUNX1 RUSC1 RWDD3 S100A10 S100A11 S100A4 S100A6 S100A8 S100A9 S1PR1 S1PR5 SAC3D1 SAMD12 SAMD3 SAMHD1 SAMSN1 SARAF SASH3 SAT1 SBNO2 SCAMP2 SCAND1 SCGB1D2 SCGB2A2 SCML4 SCT SDAD1 SDCBP SDF2L1 SDHA SDHAF2 SDHC SEC11A SEC11C SEC61B SEC61G SEC62 SELENOF SELENOS SELENOW SELL SELPLG SEMA4A SEMA4D SEPTIN1 SEPTIN10 SEPTIN7 SEPTIN8 SERP1 SERPINB9 SERPINH1 SESN3 SETD2 SF1 SF3B1 SF3B4 SFN SFRP1 SFT2D1 SGCE SGTB SH3BGRL2 SH3BGRL3 SH3BP1 SH3KBP1 SHISA5 SIAH2 SIDT1 SIGIRR SIK3 SIN3A SINHCAF SIPA1 SIRAL2 SIRPG SIRT2 SKAP1 SKIL SLA SLAMF6 SLAMF7 SLBP SLC1A4 SLC1A5 SLC20A1 SLC25A19 SLC25A24 SLC25A3 SLC25A36 SLC25A46 SLC25A6 SLC2A3 SLC30A5 SLC38A1 SLC39A14 SLC39A4 SLC43A3 SLC66A2 SLC66A3 SLC71A1 SLC7A5 SLC7A6 SLC9A7 SLC9A9 SLCO3A1 SLCO4A1 SLFN11 SLFN5 SLIRP SMAD5 SMAP2 SMARCA2 SMARCA5 SMARCE1 SMC2 SMIM26 SMS SMYD3 SNRNP70 SNRPB SNRPC SNRPD1 SNRPD2 SNRPE SNRPF SNRPN SNX10 SNX9 SOCS3 SOD1 SORL1 SOS1 SOS2 SPAG16 SPARC SPARCL1 SPATA20 SPATS2L SPCS1 SPG11 SPINT2 SPNS3 SPON2 SPPL2A SPTAN1 SQLE SQOR SRGN SRI SRP14 SRP19 SRP9 SRSF11 SRSF2 SRSF5 SRSF7 SRSF9 SSBP1 SSBP2 SSH1 SSH2 SSU72 ST13 ST3GAL1 ST6GAL1 ST6GALNAC3 ST7 ST8SIA4 STAMBPL1 STAT1 STAT3 STAT4 STIM2 STK10 STK11 STK17A STK17B STK38 STK39 STMP1 STOM STOML2 STX12 STX2 SUGT1 SUMO3 SUN1 SUPT3H SUPT4H1 SURF1 SYAP1 SYF2 SYNE1 SYNE2 SYNRG TACC1 TADA3 TAF7 TAFA1 TAFA2 TAGLN2 TALDO1 TAMALIN TAP1 TAP2 TASOR TATDN1 TBC1D10C TBC1D15 TBC1D2B TBC1D5 TBCA TBCB TBCK TBX21 TBXAS1 TCEA1 TCEA3 TCF3 TCF7 TCIRG1 TCP1 TEDC1 TENT2 TENT5C TERF1 TESC TESPA1 TET2 TEX14 TFAP2A TG TGFB1 TGFBR3 TGIF1 TGOLN2 THADA THEMIS THOC1 THOC3 THOC7 TIGIT TIMM17A TIMP1 TIMP2 TIPARP TK1 TLE5 TLL1 TLN1 TM4SF1 TMA7 TMBIM4 TMC6 TMC8 TMEM101 TMEM106B TMEM106C TMEM109 TMEM160 TMEM204 TMEM243 TMEM256 TMEM258 TMEM263 TMEM64 TMEM91 TMOD3 TMPO TMSB10 TMSB4X TMX4 TNF TNFAIP8 TNFRSF12A TNFRSF14 TNFRSF18 TNFRSF1A TNFRSF1B TNFRSF25 TNFRSF4 TNFRSF9 TNFSF10 TNFSF11 TNFSF14 TNFSF9 TNKS TNRC6A TNRC6B TNRC6C TOB1 TOMM6 TOMM7 TOP2A TOP2B TOX TOX2 TP53I11 TP53INP1 TP73 TPI1 TPM3 TPM4 TPPP TPR TPRKB TPST2 TPT1 TPX2 TRABD TRAF3IP3 TRAF4 TRAK1 TRAPPC6A TRAT1 TRERF1 TRIM21 TRIM22 TRIM44 TRIP13 TRMT10C TRMT2A TRMT6 TRNAU1AP TRPS1 TSC22D1 TSC22D3 TSHZ2 TSLIG1 TSLIG3C TSPAN14 TSPAN2 TSPYL1 TSPYL2 TTC17 TTC3 TTC32 TTC38 TTF2 TTN TTYH3 TUBA1B TUBA1C TUBA4A TUBB TUBB2A TUBB3 TUBB4B TUBB6 TUBG1 TUT4 TWF2 TXK TXN TXNIP TYMP TYMS TZMP1 U2SURP UBA52 UBASH3B UBB UBC UBE2A UBE2C UBE2F UBE2L3 UBE2S UBE2T UBLCP1 UBQLN2 UBR1 UBTF UBXN11 UCKL1 UCP2 UFD1 UFL1 UHRF1 UMAD1 UNC45A UNK UQCC2 UQCC5 UQCR10 UQCR11 UQCRB UQCRC1 UQCRH USF1 USP11 USP28 USP34 USP36 USP9X UTRN UTS2 UTY UXT VAMP2 VAMP5 VANGL1 VAV3 VCP VIM VIRMA VKORC1 VOPP1 VPS13B VPS13C VPS25 VPS29 VPS37B VPS41 VPS72 VSTM2L VWDE WBP1 WDFY2 WDR33 WDR36 WDR7 WDR74 WEE1 WNK1 WWP1 XAF1 XBP1 XCL1 XCL2 XPA XRCC5 YIPF5 YPEL3 YPEL5 YRDC YWHAB YWHAH YWHAQ YWHAZ ZAP70 ZBTB1 ZBTB17 ZBTB20 ZBTB32 ZBTB46 ZC3H12D ZC3H13 ZCCHC7 ZDBF2 ZDHHC11B ZDHHC12 ZDHHC16 ZDHHC18 ZEB2 ZFAND2A ZFP36 ZFP36L2 ZFTRAF1 ZG16B ZKSCAN1 ZMYM2 ZMYND8 ZNF10 ZNF14 ZNF24 ZNF277 ZNF292 ZNF331 ZNF506 ZNF518B ZNF532 ZNF580 ZNF638 ZNF644 ZNF680 ZNF706 ZNF800 ZNHIT3 ZRANB2 ZRSR2 ZWINT ZYX
